Source: Rummagene, which extracts columns of genes from supplementary tables. Genes are given as human symbols even where the study used another organism, and not in the table's order.

Genes (572): AAGAB, ABCB10, ABCC5, ACBD6, ACOT6, ACSF3, ACVR1, ADD1, AFF4, AFMID, AGGF1, AGPAT5, AHCTF1, AHCYL1, AIFM2, AK2, AK4, AKAP10, AKAP9, ALG2, ALG6, ALG9, ANAPC1, ANKLE2, ANKRD11, APIP, ARB2A, ARL5A, ASH2L, ASL, ASNS, ASXL2, ATG10, ATP10D, ATP13A2, ATP5PO, AZI2, B3GALNT2, B3GALT6, BCKDHB, BCL10, BHLHE40, BLOC1S3, BLOC1S4, BMPR2, BRK1, BTAF1, BTBD1, BUD23, BUD31, C2CD3, CABIN1, CAPN15, CAPN2, CAPN7, CAPZA2, CAPZB, CARMIL1, CATSPERD, CBX8, CCDC107, CCDC47, CCNT1, CCSAP, CD320, CDC42EP3, CDC73, CDK11B, CDKN1C, CDON, CENPP, CEP85, CFDP1, CHAF1A, CHML, CIAPIN1, CLCN2, CLDN6, CNIH1, CNOT2, CNOT9, CNPY3, CNST, COQ6, COQ9, CORO1C, COXFA4, CPEB2, CREB3L2, CSRNP1, CTDP1, CTNNB1, CUL9, CUTA, CYB5R4, CYC1, CYCS, CYP20A1, DARS1, DBF4, DCAF16, DDHD2, DDI2, DDX41, DDX42, DDX46, DDX50, DENND4B, DHCR24, DHFR, DHX30, DLG1, DNAI1, DNAJC11, DNAJC30, DOT1L, DPH7, DRAM1, DRAP1, DUS3L, DUSP1, DUSP12, DUSP5, DUT, DYRK1B, EDEM1, EED, EEFSEC, EFEMP2, EI24, EIF4A1, EIF4A3, ELOVL1, EML4, EMP3, ENDOD1, ENO1, ENOSF1, ENTPD4, EPN1, EPS15L1, ERAP1, ESYT2, EVX2, EXOSC5, FAF1, FAM162A, FAM168B, FASTKD4, FBXO21, FBXO5, FEM1C, FEZ2, FGGY, FIGNL1, FKBP9, FOXK2, FRG1, FXN, G3BP1, GAL3ST3, GALNT2, GAN, GATA6, GDPD5, GET1, GGACT, GGCX, GLB1, GLRX2, GNB1L, GNL2, GNL3, GPAT4, GPD1L, GPN3, GPR107, GPR180, GPT2, GTF2I, GTF2IRD2, GTF2IRD2B, GUK1, H2AC11, H2AC7, H2BC11, H3C4, H4C5, H6PD, HDAC3, HECTD1, HEMK1, HEYL, HILPDA, HIPK3, HIRA, HM13, HNRNPUL2, HOXD10, HOXD11, HOXD12, HOXD13, HSPA9, IBA57, IFT172, IFT70A, IKZF2, IL17RA, IMMP2L, INSIG1, IPO13, IPPK, IRF2BP1, JADE1, JMJD6, JUND, KANSL1L, KAT5, KAT6B, KCNK6, KCTD11, KCTD3, KDM3A, KDM4A, KDM4B, KDM4C, KDM7A, KDSR, KHDRBS1, KIFBP, KIFC1, KLHL36, KMT2E, KPNB1, KRABD3, KXD1, LAMTOR5, LCMT2, LDHA, LIMD1, LIX1L, LMLN, LNPK, LONP1, LPIN2, LRRC37A3, LTN1, LZIC, LZTR1, MAD2L1BP, MAFF, MAK, MALT1, MAP1LC3B, MAP2K1, MAP3K2, MAP3K4, MAPDA, MAPK7, MAST2, MCCC1, MCM3AP, MED8, METAP1D, METTL23, MFGE8, MGRN1, MIF, MIMS1, MINDY2, MIOS, MIX23, MKLN1, MLH3, MLXIP, MOB4, MPI, MRPL40, MRPL45, MRPS15, MSH3, MSL3, MTCH2, MTERF3, MTFP1, MTHFD1L, MTHFR, MTR, MTX1, NAMPT, NAT10, NCAPG, NCBP2, NCKIPSD, NCLN, NCOA5, NCOA6, NDC1, NDUFB7, NDUFC2, NDUFC2-KCTD14, NEMP2, NENF, NIPA2, NIPAL3, NIT2, NMNAT1, NMRK1, NNT, NOC3L, NOCT, NOD2, NOL8, NPPB, NRF1, NSMCE3, NUCLEOLIN, NUP42, NUP43, NUP58, ODAD1, OPA3, OPN3, ORMDL1, OST4, OSTF1, OXSM, P4HB, PARP1, PBRM1, PC, PCMT1, PDAP1, PDCD6IP, PDE3B, PDHX, PDIA3, PDIA6, PDIK1L, PDK1, PDK3, PDXP, PEMT, PEX5, PFKFB3, PGAM1, PGBD1, PGK1, PGRMC1, PHF19, PI4KA, PJVK, PKD1, PKP3, PLCD1, PLEKHA8, PMS1, POLD2, POM121, POM121C, POR, PPARGC1B, PPIL2, PPM1F, PPME1, PPP1CB, PPP1R11, PPP1R12B, PPP1R21, PPP1R3B, PPP1R3G, PPP1R8, PPP2R5B, PPP2R5E, PPP4R3B, PRAME, PRICKLE3, PRICKLE4, PRKRA, PRMT6, PRPF6, PSMA1, PSMC4, PTCH1, PTGFRN, PTP4A2, PUS7, QSOX2, RAB6A, RAD18, RAD51C, RAN, RAVER1, RBM43, RBPJ, RBX1, RCC1, REEP3, REL, RELA, RELL2, RELT, REPIN1, RFESD, RHEBL1, RHOT1, RIPOR1, RNASET2, RNF187, RNMT, RO60, RPL14, RPS3, RPS8, RSBN1, RYBP, SAYSD1, SDF2L1, SDF4, SDHAF1, SEC61B, SEC61G, SEMA7A, SERTAD1, SF3B2, SFPQ, SH3GL1, SIK2, SKIL, SLC12A2, SLC12A6, SLC16A3, SLC25A13, SLC25A40, SLC6A6, SLTM, SMARCAD1, SMARCC1, SMIM11, SMIM13, SMYD2, SMYD3, SNAP29, SNAPC3, SNAPIN, SNX14, SNX2, SNX27, SNX3, SPCS2, SPG21, SPOPL, SRBD1, SRSF3, SRSF4, STARD4, STAU1, STX7, SYAP1, SYNCRIP, SYNGAP1, SYPL1, SZT2, TAB1, TAL1, TAOK1, TARDBP, TBC1D32, TBC1D9B, TBL2, TCF15, TENT4A, TENT4B, TES, TET2, TEX10, TEX14, TFAM, TFB2M, TFF3, TFG, TFRC, TGFBR1, THOC6, TIMM22, TK1, TLCD3A, TMEM14B, TMEM179B, TMEM214, TMEM248, TMEM45A, TMEM50B, TMEM64, TMEM87B, TMEM95, TMPPE, TMX1, TNFRSF12A, TOMM20, TPGS2, TPI1, TRIM33, TRIM39, TRIM39-RPP21, TRIM58, TRIT1, TRMU, TSNAX, TSPAN14, TSPAN16, TTC21B, TXN, TXNDC11, TXNL1, UBA6, UBC, UBE2K, UBE2V2, UBE2Z, UCHL5, UFSP2, UGDH, UNC119B, UNK, UPP2, USP28, USP3, USP32, USP37, USP48, USP7, VCL, VDAC1, VDAC2, VKORC1, VPS37C, WASF2, WDR45B, WRNIP1, WWOX, XPNPEP1, XRRA1, XXYLT1, XYLB, YBEY, YDJC, YIF1B, YPEL1, ZBTB1, ZBTB35, ZBTB37, ZCCHC8, ZCWPW2, ZFP69B, ZFYVE9, ZKSCAN2, ZNF280B, ZNF292, ZNF326, ZNF33A, ZNF341, ZNF354B, ZNF432, ZNF517, ZNF546, ZNF562, ZNF653, ZNF74, ZNF770, ZNF84, ZNF862
Column: 40170_2019_206_MOESM9_ESM.xlsx-HIF2_up_VENN-595_elements_included_exclusively_in_HIF2_peaks; 40170_2019_206_MOESM8_ESM.xlsx-595_HIF2_bound_nc_exp-Unnamed_0
Caption: independent of HIF transcription factors (Fig. 1f, cluster 1). Thirty-nine of the HIF1-upregulated genes (442/113**9**)  Additional file 9: Supplemental Table 2. transcriptome data

Genes (95): AGL, AGRN, ALDOC, ALKBH5, ANKRD12, ANKRD37, ARHGAP12, ARRDC3, ATP11B, BCKDHA, BCL3, BNIP3L, BTG1, CDKN2C, CLCN6, CLK3, CRKL, CTDSP1, DDIT4, ENO2, ERO1A, ESCO1, FKBP14, FRS3, FTH1, GAPDH, GBE1, GCLC, GTPBP2, H2AC8, HBP1, HELZ, IFNGR1, IL10RB, ING2, INSIG2, JUN, KDM5B, KLHL22, LASP1, LCOR, LEP, LGALS1, LRRC8D, LYSMD3, MACO1, MAN2C1, MAPRE3, MEF2D, MKRN1, MXD4, NADSYN1, NARF, NCOA3, NFIL3, NOL3, NPHP3, NUDT18, OSTM1, P4HA1, PAFAH2, PARP16, PARP6, PDXK, PFKFB4, PFKL, PGLS, PLIN2, POFUT4, PRKRIP1, PTDSS1, RNF103, SAP30, SCAP, SDCBP, SERTAD2, SH3GLB1, SIDT2, SLC2A1, SLC35E1, SMAP1, THBS3, TMEM18, TMSB10, TNIP1, TRAPPC6A, TRIB2, WDR26, WSB1, XYLT2, YEATS2, ZBTB25, ZNF318, ZNF500, ZNF557
Column: 40170_2019_206_MOESM9_ESM.xlsx-HIF2_up_VENN-97_common_elements_in_HIF2_peaks_and_HIF2_target
Caption: independent of HIF transcription factors (Fig. 1f, cluster 1). Thirty-nine of the HIF1-upregulated genes (442/113**9**)  Additional file 9: Supplemental Table 2. transcriptome data

Genes (1024): ABCB7, ABCC4, ABCG1, ABHD5, ABHD8, ABI1, ABI2, ACAA2, ACAD10, ACAD11, ACADVL, ACAP2, ACBD3, ACER3, ACOT8, ACOX1, ACOX3, ACSS2, ACTN4, ACTR1B, ACYP2, ADA, ADAP1, ADARB1, ADCK5, ADD3, ADM, AFF1, AGBL5, AHNAK, AKAP11, AKR1A1, AKR1B1, AKR1C3, ALAD, ALAS2, ALDH6A1, ALDOA, ALOX5, ALS2, ANKFY1, ANKMY1, ANKRA2, ANKRD10, ANKRD20A1, ANKRD33, ANKRD36B, ANKRD39, ANKRD9, ANKZF1, ANO10, ANO8, AP1G2, APAF1, APBA3, APBB3, APH1B, APOBEC3G, APPBP2, APPL2, AQP10, ARG2, ARHGAP18, ARHGAP25, ARHGEF18, ARHGEF19, ARHGEF6, ARID3A, ARID3B, ARID4A, ARID4B, ARL16, ARL6IP5, ARMCX3, ARNT, ARRDC4, ASB8, ATG12, ATG14, ATG16L2, ATM, ATOSB, ATP2A3, ATP6V1H, ATP7B, ATP8B2, ATXN1, AXL, B9D2, BAG6, BAZ2B, BBS1, BBS10, BBS2, BBS7, BCKDK, BCL7C, BCOR, BHLHE40, BICRAL, BIN1, BIN3, BIRC2, BIRC3, BLCAP, BLZF1, BMP1, BRD8, BRI3, BRPF3, BRSK1, BSDC1, BTG2, BTN3A2, C2CD5, CA8, CAMLG, CAPN12, CAPRIN2, CARD11, CARD8, CASP4, CBLB, CBX7, CC2D1A, CCBE1, CCDC121, CCDC136, CCDC24, CCDC28A, CCDC90B, CCDC91, CCL5, CCNDBP1, CCNL1, CCNY, CCPG1, CCS, CD37, CD46, CD52, CD53, CD68, CD69, CD83, CD99L2, CDK19, CDK5RAP3, CDKL3, CDKN1A, CDKN1B, CEBPD, CEP290, CEP57, CEP63, CERK, CERT1, CFAP36, CFAP74, CFH, CFLAR, CHCHD7, CHD6, CHD9, CHKB, CHM, CHMP2A, CHMP5, CHST2, CHURC1, CIRSR, CISH, CLCN3, CLDN15, CLDND1, CLIC2, CLK1, CLK4, CLSTN1, CMIP, CMTM3, CNEP1R1, CNOT8, CNTRL, COG3, COG6, COL18A1, COL4A5, COMMD6, COPB1, COQ8A, CORO1B, CORO7, COX19, CPEB3, CPNE1, CPS1, CPT2, CRBN, CREBBP, CREG1, CRELD1, CRIPT, CRTC2, CRYZL1, CSAD, CSF2RA, CSNK2A2, CSRNP1, CSTB, CTBS, CTDSP2, CTNNBIP1, CTPS2, CTSA, CTSB, CTSD, CTSF, CUL4B, CXCL8, CYB5A, CYB5D2, CYB5R1, CYBRD1, DAPK1, DCAF11, DCAF6, DCP2, DDAH2, DDX17, DDX59, DEF8, DENND10, DENND4C, DENND5A, DENND6B, DENR, DERA, DGAT1, DGCR2, DGUOK, DHRS1, DHX40, DLGAP4, DLK1, DMAC2L, DMTF1, DMTN, DMXL1, DMXL2, DNAJB2, DNAL4, DNASE1L1, DNASE2, DNM2, DOCK8, DOP1B, DPM3, DPP8, DPYSL2, DRAM2, DRC4, DSTYK, DTWD2, DUSP10, DUSP28, DUSP8, DYNC2I1, DYNC2LI1, ECH1, EEF1A2, EGFL7, EHD2, ELAPOR2, ELAVL1, ELP4, ELP6, ENPP3, EPB41, EPHB6, EPHX2, EPN2, ERCC1, ERGIC1, ERGIC3, ERP29, ESYT2, ETV5, EVI2B, EXO5, EXOC4, EXOC7, EZR, F11R, FAM111A, FAM13A, FAM171A1, FAM178B, FAM234A, FAM8A1, FBXL13, FBXL20, FBXL3, FBXO38, FBXO8, FBXW4, FCAR, FCGR2A, FCGR2B, FCHO2, FCRLB, FECH, FGFR1OP2, FHIP2A, FHIP2B, FIG4, FKBP8, FLNB, FNBP1, FNDC3A, FOXJ2, FOXO3, FOXO4, FSTL3, FUBP3, FUCA1, FXR2, FYB1, GAB2, GABARAPL1, GALNT3, GATAD1, GBA1, GDE1, GDI1, GEMIN8, GLO1, GLT8D1, GMPPA, GMPR2, GNS, GOLGA5, GOLGA6B, GOLGA8A, GOLGB1, GOLPH3L, GPI, GPRC5C, GPSM1, GPSM3, GPX1, GRAMD1A, GRINA, GRIPAP1, GRN, GSDMB, GSDME, GSTM1, GSTM2, GSTM4, GSTT1, H2AC17, H2AC18, H2AC25, H2BC5, H3C10, H3C7, H4C11, H4C12, H4C8, HAGH, HAUS4, HAX1, HDAC6, HEATR5B, HELZ2, HERC2, HERPUD1, HERPUD2, HEXD, HEY1, HLA-E, HMBOX1, HMG20B, HMGCL, HNRNPU, HOOK2, HPCAL1, HPS3, HPS4, HS1BP3, HSD17B11, HSD17B4, HSPA1L, HSPA6, ICA1, ICAM5, ID2, IDS, IFFO1, IFI35, IFNGR2, IGBP1, IGFBP4, IGFL3, IL11RA, IL17RD, ILK, INTS3, INTS8, INTU, IRF2BP2, IRF7, IRF9, IRS2, ITGA5, ITGB2, ITGB5, ITM2A, ITSN1, JAK1, JARID2, JMJD1C, KATNIP, KBTBD3, KCTD13, KDELR3, KDM3A, KDM4B, KEL, KHNYN, KIAA0319L, KIAA0753, KIAA1191, KIF13B, KIF2A, KIFAP3, KLF13, KLF6, KLHDC2, KLHL20, KLHL24, KLHL27, KLHL28, KLHL42, KLHL7, KRCC1, KYNU, LACTB, LAMP2, LAPTM4B, LAPTM5, LBH, LCMT1, LEMD2, LETMD1, LHFPL6, LHPP, LIMS1, LMF2, LMOD3, LNX2, LPAR2, LPXN, LRCH2, LRP10, LRRC37B, LRRC56, LRRC57, LTBP4, LUC7L3, LY6E, LYRM1, MADD, MAGED2, MAGT1, MAN1A1, MAN1A2, MAN1B1, MAN2B2, MANBA, MANBAL, MAP1A, MAP2K5, MAP3K12, MAP3K8, MAPK14, MAPK3, MAPK8IP3, MARF1, MAST3, MAU2, MBD4, MBD6, MBNL2, MBTD1, MC1R, MCHR2, MED15, METRNL, MEX3B, MFSD11, MGAT1, MIB2, MIGA1, MIGA2, MINDY1, MINDY4, MKNK1, MKNK2, MOAP1, MOB3A, MOB3C, MORN2, MOSPD2, MOV10, MPP1, MPPE1, MSH5, MSRB2, MTCP1, MTMR3, MVB12A, MVP, MXD1, MYH9, MYL5, MYLIP, MZF1, N4BP1, NAGK, NAPB, NBEAL2, NBPF3, NCALD, NCKAP1L, NCOA1, NCOA4, NDRG1, NECAB3, NEK1, NEU1, NFE2L3, NFIB, NFIX, NFYB, NGLY1, NHLRC3, NHSL3, NICN1, NINJ1, NINJ2, NIPA1, NISCH, NKTR, NLGN2, NLRP2, NMT2, NOP53, NPC2, NPEPL1, NPEPPS, NPL, NR1H3, NRBP2, NSUN3, NTRK1, NUB1, NUCB1, OCRL, OGA, OGT, OPTN, OS9, OSBPL2, OSGEPL1, OXR1, P2RX4, P4HA2, PAGE2B, PAIP2, PALM, PAM, PAN2, PAN3, PAQR8, PARP4, PARVB, PCDHGB6, PCED1A, PCGF1, PCMTD1, PCMTD2, PCYOX1L, PDCD4, PDIA5, PEDS1, PEDS1-UBE2V1, PEX11G, PEX6, PFDN5, PFKP, PGGHG, PHC2, PHF11, PHKA2, PHTF1, PHYH, PHYKPL, PICK1, PIEZO1, PIGP, PIK3R1, PILRA, PILRB, PINK1, PIP4K2B, PIP5K1C, PKM, PLA2G4B, PLAG1, PLAUR, PLCG2, PLCXD1, PLD1, PLD3, PLEKHA2, PLEKHA4, PLEKHG4, PLEKHM1, PLPP6, PLSCR3, PLTP, PMPCB, PNCK, PNPLA2, PNPLA6, PNPLA7, PNPLA8, POFUT2, POLD4, POLR3GL, POMT1, PPARD, PPBP, PPCS, PPM1M, PPOX, PPP1R15A, PPP1R18, PPP1R21, PPP1R3E, PPP2R3A, PPP6R2, PRCP, PRDX5, PRKAB2, PRKAR1A, PRMT2, PROS1, PRPSAP1, PSAP, PSME1, PTGR2, PTGS1, PTK2B, PTPRF, PTTG1IP, PWWP2A, PXN, PYCARD, PYGL, QPRT, QSOX1, RAB13, RAB24, RAB29, RAB2B, RAB32, RAB3IP, RAB40C, RAB4A, RAB4B, RAB5B, RABAC1, RABGAP1, RABGAP1L, RABL2B, RAC2, RAD51, RALGAPA1, RAPGEF1, RASA1, RASSF1, RASSF7, RAX2, RB1CC1, RBBP6, RBCK1, RBL2, RBM5, RBMX2, RCOR3, RCSD1, RETSAT, RFFL, RGL2, RGS2, RHBDD1, RHBDF1, RHBDL2, RHOBTB3, RHPN2, RINL, RIOK3, RMND5B, RNASEL, RNF10, RNF13, RNF144A, RNF146, RNF213, RNFT2, RPL15, RPL17, RPL28, RPL37, RPS29, RRAGA, RRAGB, RRAS, RTKN, RTL6, RTN2, RUNX1, RWDD2A, RXRA, RXRB, S100A10, S100A13, S100A6, SAMSN1, SAT1, SCNN1D, SCYL3, SEC24D, SECISBP2L, SELENON, SEMA4B, SEMA4C, SENP7, SERINC3, SERPINB1, SERPINB6, SERPINI1, SFT2D3, SFXN5, SGF29, SGK1, SH3BGRL3, SH3GLB2, SHARPIN, SHROOM4, SIRT2, SIRT5, SKAP2, SKIC2, SLC25A37, SLC27A3, SLC2A14, SLC2A3, SLC35B3, SLC35D2, SLC36A1, SLC40A1, SLC41A3, SLC43A3, SLC46A3, SLC4A5, SLC5A8, SLC67A1, SLC6A8, SLC9A8, SLU7, SMAD3, SMAD6, SMARCA1, SMARCA2, SMN1, SNAP23, SNAPC1, SNX10, SNX25, SP110, SP4, SPATA2L, SPATA7, SPG11, SPI1, SPIDR, SPSB3, SPTAN1, SPTLC1, SRPK2, SSTR2, ST13, ST3GAL3, ST3GAL5, STARD10, STAT1, STAT2, STAT6, STK36, STN1, STRIP2, STRN, STX16, STX3, STX5, STX8, STXBP2, STXBP5, STYXL1, SUMF1, SUN1, SYF2, SYTL4, TADA3, TAF1D, TANK, TAP1, TAPBP, TAX1BP3, TCEA2, TCIRG1, TDRD1, TDRD7, TENT5A, TENT5C, TERF1, TFIP11, TFPI, TGOLN2, TIMP1, TINF2, TIPARP, TLCD5, TM2D1, TM7SF2, TMCO6, TMEM101, TMEM106B, TMEM116, TMEM120A, TMEM134, TMEM135, TMEM144, TMEM145, TMEM156, TMEM17, TMEM191B, TMEM219, TMEM44, TMEM51, TMEM59, TMEM80, TMEM9, TMEM91, TMEM97, TMLHE, TMOD1, TMT1A, TMUB2, TNC, TNFAIP8, TNFRSF10B, TNFRSF14, TNFSF13B, TNFSF14, TOM1, TOR1AIP1, TOX4, TP53INP1, TPM2, TPP1, TPRG1L, TRADD, TRAK2, TRANK1, TRAPPC1, TRIB1, TRIM11, TRIM21, TRIM4, TRIM5, TRIOBP, TRIP11, TRIP4, TRPT1, TSC1, TSKU, TSLIG3C, TSPAN31, TSPAN32, TTC14, TTC3, TTLL3, TUBB1, TUBB2B, TUFT1, TUT4, TXNIP, TXNRD2, TYK2, UBE2H, UBE2L6, UBE3B, UBE4A, UBR2, UBXN11, UBXN6, UCN, UFL1, UGP2, ULK1, UNC93B1, UNK, UROS, USO1, USP49, VAMP1, VAMP2, VANGL2, VCF2, VCPIP1, VEGFA, VGLL4, VPS28, VPS37D, VPS41, VWA5A, WASHC3, WBP1, WBP2, WDFY1, WDR13, WDR19, WDR27, WDR37, WDR47, WDR74, WDSUB1, WHR1, WNK1, WWP1, XRCC2, XRN1, YIPF3, YIPF4, YIPF5, YIPF6, YJU2B, YPEL3, YPEL5, ZBTB34, ZBTB4, ZBTB43, ZCWPW1, ZDHHC12, ZER1, ZFAND1, ZFAND3, ZFP36, ZFYVE1, ZFYVE26, ZKSCAN4, ZMIZ1, ZMYND11, ZNF10, ZNF124, ZNF16, ZNF160, ZNF165, ZNF175, ZNF18, ZNF223, ZNF227, ZNF250, ZNF266, ZNF277, ZNF280D, ZNF337, ZNF33B, ZNF358, ZNF395, ZNF426, ZNF431, ZNF436, ZNF446, ZNF451, ZNF483, ZNF493, ZNF513, ZNF524, ZNF558, ZNF559, ZNF579, ZNF581, ZNF585A, ZNF600, ZNF613, ZNF626, ZNF627, ZNF75D, ZNF786, ZNF791, ZNF816, ZNF83, ZNF91, ZP3, ZSCAN26, ZSWIM3, ZSWIM4, ZSWIM8
Column: 40170_2019_206_MOESM9_ESM.xlsx-HIF2_up_VENN-1201_elements_included_exclusively_in_HIF2_target
Caption: independent of HIF transcription factors (Fig. 1f, cluster 1). Thirty-nine of the HIF1-upregulated genes (442/113**9**)  Additional file 9: Supplemental Table 2. transcriptome data

Genes (592): AAGAB, ABCB10, ABCC5, ACBD6, ACOT6, ACSF3, ACVR1, ADD1, AFF4, AGGF1, AGL, AGPAT5, AGRN, AHCYL1, AIFM2, AK4, AKAP10, AKAP9, ALDOC, ALG2, ALG6, ALG9, ALKBH5, ANKLE2, ANKRD11, ANKRD12, ANKRD37, ARB2A, ARHGAP12, ARL5A, ARRDC3, ASH2L, ASL, ASXL2, ATG10, ATP10D, ATP11B, ATP13A2, ATP5PO, AZI2, B3GALNT2, B3GALT6, BCKDHA, BCL10, BCL3, BHLHE40, BLOC1S3, BLOC1S4, BMPR2, BNIP3L, BRK1, BTAF1, BTBD1, BTG1, BUD31, C16orf46, C1orf174, C2CD3, C3orf18, CABIN1, CAPN15, CAPN2, CAPN7, CAPZA2, CAPZB, CARMIL1, CATSPERD, CBX8, CCDC107, CCNT1, CCSAP, CDC42EP3, CDC73, CDK11B, CDKN1C, CDKN2C, CDON, CENPP, CEP85, CFDP1, CHAF1A, CLCN2, CLCN6, CLDN6, CLK3, CNIH1, CNOT2, CNPY3, CNST, COQ6, COQ9, CORO1C, COXFA4, CPEB2, CREB3L2, CRKL, CSRNP1, CTDP1, CTDSP1, CTNNB1, CUL9, CUTA, CYB5R4, CYC1, CYP20A1, DARS1, DBF4, DCAF16, DDHD2, DDI2, DDIT4, DDX41, DDX42, DDX50, DENND4B, DHCR24, DLG1, DNAI1, DNAJC30, DOT1L, DPH7, DRAM1, DRAP1, DUSP1, DUSP12, DUSP5, DYRK1B, EDEM1, EEFSEC, EFEMP2, EIF4A1, EIF4A3, ELOVL1, EMP3, EMSY, ENDOD1, ENO2, ENOSF1, ENTPD4, EOLA1, EPN1, EPS15L1, ERAP1, ERO1A, ESCO1, ESYT2, EVX2, EXOSC5, FAF1, FAM162A, FAM168B, FBXO21, FEM1C, FEZ2, FGGY, FKBP14, FKBP9, FOXK2, FRG1, FRS3, FTH1, FXN, GAL3ST3, GAN, GAPDH, GATA6, GBE1, GCLC, GDPD5, GET1, GGACT, GLB1, GNB1L, GNL2, GPAT4, GPN3, GPR107, GPR180, GPT2, GTF2I, GTF2IRD2, GTF2IRD2B, GTPBP2, GUK1, H2AC11, H2AC7, H2AC8, H3C4, H4C5, H6PD, HBP1, HDAC3, HECTD1, HELZ, HEMK1, HEYL, HILPDA, HIPK3, HIRA, HM13, HNRNPUL2, HOXD10, HOXD11, HOXD12, HOXD13, IBA57, IFNGR1, IFT172, IFT70A, IKZF2, IL10RB, IL17RA, ING2, INSIG1, INSIG2, IPO13, IPPK, IRF2BP1, JADE1, JMJD6, JUN, JUND, KANSL1L, KAT6B, KCNK6, KCTD11, KCTD3, KDM3A, KDM4A, KDM4B, KDM4C, KDM5B, KDM7A, KDSR, KHDRBS1, KIFBP, KIFC1, KLHL22, KLHL36, KMT2E, KPNB1, KRABD3, KXD1, LAMTOR5, LASP1, LCOR, LDHA, LEP, LGALS1, LIMD1, LIX1L, LMLN, LNPK, LPIN2, LRRC37A3, LRRC8D, LTN1, LYSMD3, LZIC, LZTR1, MACIR, MACO1, MAD2L1BP, MAFF, MAK, MALT1, MAN2C1, MAP1LC3B, MAP2K1, MAP3K2, MAP3K4, MAPK7, MAPRE3, MAST2, MCCC1, MCM3AP, MEF2D, METAP1D, METTL23, MFGE8, MGRN1, MIF, MIMS1, MINDY2, MIOS, MKLN1, MKRN1, MLH3, MLXIP, MOB4, MPI, MRNIP, MRPL40, MRPL45, MRPS15, MSH3, MSL3, MTFP1, MTHFR, MTR, MXD4, NADSYN1, NARF, NCAPG, NCKIPSD, NCLN, NCOA3, NCOA5, NCOA6, NDC1, NDUFB7, NDUFC2, NDUFC2-KCTD14, NEMP2, NENF, NFIL3, NIPAL3, NIT2, NMNAT1, NMRK1, NNT, NOD2, NOL3, NOL8, NPHP3, NPPB, NRF1, NSMCE3, NUDT18, NUP42, NUP43, NUP58, ODAD1, OPN3, ORMDL1, OST4, OSTF1, OSTM1, OXSM, P4HA1, P4HB, PAFAH2, PARP16, PARP6, PBRM1, PC, PCMT1, PDAP1, PDCD6IP, PDHX, PDIA3, PDIA6, PDIK1L, PDK1, PDK3, PDXK, PDXP, PEX5, PFKFB3, PFKFB4, PFKL, PGBD1, PGK1, PGLS, PGRMC1, PI4KA, PJVK, PKD1, PLCD1, PLEKHA8, PLIN2, POFUT4, POLD2, POM121, POM121C, POR, PPARGC1B, PPIL2, PPM1F, PPME1, PPP1CB, PPP1R11, PPP1R12B, PPP1R21, PPP1R3B, PPP1R3G, PPP2R5B, PPP2R5E, PPP4R3B, PRAME, PRICKLE3, PRKRA, PRKRIP1, PRPF6, PSMA1, PTCH1, PTDSS1, PTGFRN, PTP4A2, QSOX2, RAB6A, RAD18, RAVER1, RBM43, RBPJ, RBX1, REEP3, REL, RELA, RELT, REPIN1, RFESD, RHEBL1, RHOT1, RNASET2, RNF103, RNF187, RNMT, RO60, RPL14, RPS3, RPS8, RSBN1, RTL10, RUSF1, RYBP, SAP30, SAYSD1, SCAP, SDCBP, SDF4, SDHAF1, SEC61B, SEC61G, SEMA7A, SERTAD1, SERTAD2, SF3B2, SH3GL1, SH3GLB1, SIDT2, SIK2, SKIL, SLC12A6, SLC16A3, SLC25A40, SLC2A1, SLC35E1, SLC6A6, SLTM, SMAP1, SMARCAD1, SMARCC1, SMIM11, SMIM13, SMYD2, SMYD3, SNAP29, SNAPC3, SNAPIN, SNX14, SNX2, SNX27, SNX3, SPCS2, SPG21, SPOPL, SRBD1, SRSF3, SRSF4, STARD4, STAU1, STMP1, STX7, SYAP1, SYNGAP1, SYPL1, SZT2, TAB1, TAL1, TAOK1, TARDBP, TBC1D32, TBC1D9B, TBL2, TCF15, TENT4A, TENT4B, TES, TET2, TEX14, TFF3, TFRC, TGFBR1, THBS3, THOC6, TIMM22, TLCD3A, TMEM14B, TMEM179B, TMEM18, TMEM214, TMEM248, TMEM250, TMEM45A, TMEM50B, TMEM64, TMEM87B, TMEM95, TMPPE, TMSB10, TMX1, TNIP1, TOMM20, TPGS2, TPI1, TRAPPC6A, TRIB2, TRIM33, TRIM39, TRIM39-RPP21, TRIM58, TRIT1, TRMO, TRMU, TSNAX, TSPAN14, TSPAN16, TTC21B, TXN, TXNDC11, TXNL1, UBA6, UBC, UBE2K, UBE2V2, UBE2Z, UFSP2, UGDH, UNC119B, UNK, UPP2, USP28, USP3, USP32, USP37, USP48, VCL, VDAC2, VKORC1, VPS37C, WASF2, WDR26, WDR45B, WRNIP1, WSB1, WWOX, XPNPEP1, XRRA1, XXYLT1, XYLB, XYLT2, YBEY, YEATS2, YPEL1, ZBTB1, ZBTB25, ZBTB35, ZBTB37, ZCCHC8, ZCWPW2, ZFP69B, ZFYVE9, ZKSCAN2, ZNF280B, ZNF292, ZNF318, ZNF326, ZNF33A, ZNF341, ZNF354B, ZNF432, ZNF500, ZNF517, ZNF546, ZNF557, ZNF562, ZNF653, ZNF74, ZNF770, ZNF84, ZNF862
Column: 40170_2019_206_MOESM9_ESM.xlsx-HIF2_down_VENN-605_elements_included_exclusively_in_List_1
Caption: independent of HIF transcription factors (Fig. 1f, cluster 1). Thirty-nine of the HIF1-upregulated genes (442/113**9**)  Additional file 9: Supplemental Table 2. transcriptome data

Genes (87): AFMID, AHCTF1, AK2, ANAPC1, APIP, ASNS, BCKDHB, BUD23, CCDC47, CD320, CHML, CIAPIN1, CNOT9, CYCS, DDX46, DHFR, DHX30, DNAJC11, DUS3L, DUT, EED, EI24, EML4, ENO1, FASTKD4, FBXO5, FIGNL1, G3BP1, GALNT2, GGCX, GLRX2, GNL3, GPD1L, H2BC11, HSPA9, IMMP2L, KAT5, LCMT2, LONP1, MAPDA, MED8, MIX23, MTCH2, MTERF3, MTHFD1L, MTX1, NAMPT, NAT10, NCBP2, NIPA2, NOC3L, NOCT, NUCLEOLIN, OPA3, PARP1, PDE3B, PEMT, PGAM1, PHF19, PKP3, PMS1, PPP1R8, PRICKLE4, PRMT6, PSMC4, PUS7, RAD51C, RAN, RCC1, RELL2, RIPOR1, SDF2L1, SFPQ, SLC12A2, SLC25A13, SYNCRIP, TEX10, TFAM, TFB2M, TFG, TK1, TNFRSF12A, UCHL5, USP7, VDAC1, YDJC, YIF1B
Column: 40170_2019_206_MOESM9_ESM.xlsx-HIF2_down_VENN-87_common_elements_in_List_1_and_List_2
Caption: independent of HIF transcription factors (Fig. 1f, cluster 1). Thirty-nine of the HIF1-upregulated genes (442/113**9**)  Additional file 9: Supplemental Table 2. transcriptome data

Genes (1318): ABCD3, ABCE1, ABCF1, ABCF2, ACACA, ACLY, ACOT7, ACSL1, ACSM3, ACTL6A, ACTN1, ADAM15, ADAT3, ADCY3, ADGRL1, ADISSP, ADK, ADNP2, ADRM1, AEBP2, AEN, AFG3L2, AGAP3, AGO2, AHCY, AHSA1, AHSP, AIF1, AIFM1, AIMP2, AKAP1, AKR1C4, ALB, ALDH1A1, ALDH1A2, ALDH1B1, ALG13, ALG14, ALG3, ALG8, ALKBH2, ALYREF, AMD1, AMMECR1, ANAPC15, ANAPC7, ANKRD16, ANP32A, ANTKMT, ANXA2, AP3M2, AP4E1, AP5M1, APMAP, APOBEC3B, APOO, APRT, ARAP3, ARID2, ARL4A, ARMC6, ARPC4, ARPC5L, ARRDC2, ATAD2, ATAD3A, ATAD5, ATG3, ATIC, ATP11C, ATP1B3, ATP23, ATP5MC1, ATP5MC2, ATP5MC3, ATP6V0E2, ATPSCKMT, ATRIP, AUNIP, B4GALT2, B4GALT4, BAG5, BAK1, BAMBI, BANF1, BANP, BARD1, BCCIP, BCLAF1, BCS1L, BET1L, BID, BIRC5, BLM, BLMH, BLTP2, BNIP1, BOD1, BOLA2, BOP1, BRD7, BRI3BP, BRIX1, BRMS1, BRMS1L, BTBD7, BTG3, BUB1B, BUB3, BYSL, BZW2, C19orf25, C1QBP, C1orf122, C1orf159, C1orf216, C2CD2, C8orf33, C9orf40, CACYBP, CAD, CAMKMT, CARD9, CARS2, CAST, CAV2, CAVIN2, CBS, CBX2, CBX3, CBX5, CBX6, CCDC124, CCDC138, CCDC15, CCDC51, CCDC85B, CCDC86, CCNA2, CCND1, CCND2, CCNE2, CCNH, CCNQ, CCT2, CCT3, CCT4, CCT5, CCT6A, CCT7, CCZ1B, CD164, CD44, CD58, CDC123, CDC20, CDC25A, CDC42BPA, CDC42SE2, CDC45, CDC7, CDCA2, CDCA3, CDCA4, CDCA5, CDCA7, CDCA8, CDK2, CDK5RAP1, CDKN3, CDR2, CDR2L, CENPA, CENPF, CENPM, CENPN, CENPO, CENPV, CENPW, CEP104, CEP43, CEP55, CEP72, CEP83, CHAF1B, CHAMP1, CHCHD10, CHCHD3, CHCHD4, CHD7, CHEK1, CHERP, CHKA, CHORDC1, CHPT1, CHST10, CHSY1, CHUK, CINP, CIP2A, CISD1, CKAP5, CKS1B, CKS2, CLCC1, CLEC2D, CLP1, CMC2, CMSS1, COA4, COA7, COCH, COLGALT1, COPRS, COPS7B, COQ2, COQ3, COX20, COX5A, CSE1L, CSNK2A1, CSNK2A3, CSTF2, CSTF2T, CSTF3, CTAG1A, CTBP1, CTCF, CTCFL, CTDSPL, CTH, CTPS1, CTSC, CTU1, CTU2, CTXN1, CWC25, CYREN, DAZAP1, DBN1, DCAF13, DCAF17, DCBLD2, DCK, DCTPP1, DCUN1D5, DDIAS, DDX10, DDX11, DDX18, DDX19A, DDX21, DDX28, DDX31, DDX39A, DDX49, DDX56, DEF8, DEPDC1B, DHX33, DHX34, DHX37, DHX9, DICER1, DIMT1, DKC1, DLAT, DLGAP5, DLX1, DNA2, DNAAF2, DNAAF5, DNAH14, DNAJB11, DNAJB12, DNAJC10, DNAJC12, DNAJC2, DNAJC9, DNLZ, DNM1L, DNMT1, DNMT3B, DOHH, DOLK, DOLPP1, DPAGT1, DPH2, DPH3, DSCC1, DTL, DTNBP1, DUS1L, DVL1, DYNC2I2, DYNLL2, DYRK3, E2F2, E2F5, E2F6, E4F1, EARS2, EBAG9, EBNA1BP2, EBP, ECE2, ECHDC1, ECI2, EEF1AKMT1, EEF1B2, EEF1E1, EEF2KMT, EFNA4, EGLN2, EHD4, EID2, EIF1AX, EIF2B1, EIF3B, EIF4E, EIF4G1, EIF5A, EIF5B, ELAC2, ELOA, ELOC, ELOVL6, EMC6, EMG1, ENDOG, ENOPH1, ENTR1, EPHB4, ERCC6L, ERCC8, ERGIC1, ETF1, EXO1, EXOSC2, EXOSC3, EXOSC4, EXOSC7, EXOSC9, EZH2, F12, FADS1, FAH, FAIM, FAM177A1, FAM216A, FAM241A, FAM241B, FAM3C, FAM86B1, FANCB, FANCE, FAR1, FARSA, FASTKD2, FASTKD3, FBL, FBXL6, FBXO22, FBXO4, FEN1, FH, FIRRM, FKBP2, FKBP4, FKBP5, FLAD1, FLNA, FOSL1, FOXA3, FOXM1, FOXRED2, FRAT2, FTSJ1, FTSJ3, FUOM, FUS, FUT4, FXYD5, FZD1, GADD45GIP1, GALK2, GAMT, GAR1, GART, GATC, GCDH, GCSH, GEMIN4, GEMIN5, GEMIN6, GET4, GFM1, GFOD2, GGH, GINS2, GINS3, GINS4, GLE1, GLIPR2, GLRX3, GMDS, GMPPB, GNB4, GOLIM4, GON7, GOSR2, GOT1, GOT2, GPATCH4, GPHN, GPHRA, GPHRB, GPR68, GRB10, GRPEL1, GRPEL2, GRWD1, GSK3B, GSPT1, GTF2E1, GTF2H2, GTF2H3, GTF3A, GTF3C6, GTPBP3, GTPBP4, GTPBP6, GTSE1, GUF1, H1-10, H2AZ1, H4C14, H4C3, HACD2, HACD3, HADH, HAGHL, HAUS7, HAUS8, HBA2, HBE1, HBZ, HCCS, HDGF, HDGFL3, HDHD5, HEATR1, HEATR3, HEMGN, HEMK2, HES6, HK1, HK2, HMBS, HMGB1, HMGCS1, HMGN5, HNRNPA1, HNRNPA2B1, HNRNPA3, HNRNPAB, HNRNPC, HNRNPD, HNRNPDL, HNRNPH1, HNRNPL, HNRNPM, HNRNPR, HNRNPU, HPRT1, HPS1, HRAS, HSD17B10, HSP90AA1, HSP90AB1, HSPA14, HSPA4L, HSPA8, HSPBP1, HSPD1, HSPE1, HSPH1, HYAL2, HYOU1, IARS1, ICE1, ICE2, ICMT, ID3, IDE, IDH3A, IDH3B, IFI30, IFITM1, IFITM3, IFRD1, IFRD2, ILF2, ILF3, ILKAP, IMP4, INCENP, INF2, INTS14, IPO11, IPO4, IPO5, IPO7, IRAK1, ISCA1, ISG20L2, ISYNA1, ITPKA, JADE3, JAG2, JMJD4, KANK2, KATNB1, KCNH2, KCNK4, KCTD5, KCTD6, KHSRP, KIAA0586, KIF14, KIF15, KIF23, KISS1R, KLHL18, KLHL23, KMT5A, KNSTRN, KPNA2, KPTN, KRR1, KYAT3, L3HYPDH, L3MBTL2, LAMP1, LAP3, LARS1, LARS2, LAS1L, LBR, LCLAT1, LEF1, LIN28B, LLPH, LMAN2, LMNB1, LMNB2, LMO2, LRFN4, LRP11, LRP8, LRPPRC, LRR1, LRRC14, LRRC20, LRRC58, LRWD1, LSM10, LSM4, LTV1, LYAR, LYSMD2, MAD2L1, MAEA, MAK16, MAP2K3, MAP3K20, MAP3K7, MAP4K4, MAPK12, MAPK6, MAPKAP1, MAPKAPK3, MAPKAPK5, MARCKSL1, MARK3, MARS2, MATK, MBD2, MCAT, MCM10, MCM2, MCM3, MCM4, MCM6, MCM7, MCM8, MCTS1, MDK, MED27, MELK, METTL1, METTL13, METTL21A, MFAP3, MGST1, MICOS13, MIEF1, MIIP, MIPEP, MIS18A, MKKS, MLLT11, MMACHC, MPC1, MPDU1, MPHOSPH10, MPHOSPH6, MPRIP, MRM2, MRPL1, MRPL12, MRPL16, MRPL19, MRPL20, MRPL21, MRPL24, MRPL27, MRPL3, MRPL30, MRPL34, MRPL36, MRPL39, MRPL4, MRPL41, MRPL42, MRPL43, MRPL47, MRPL49, MRPS11, MRPS12, MRPS16, MRPS17, MRPS2, MRPS23, MRPS26, MRPS7, MRRF, MRTO4, MS4A3, MSANTD4, MSH2, MSH6, MT1X, MTFMT, MTFR2, MTHFD1, MTPAP, MTRF1L, MTRR, MUL1, MYADM, MYB, MYC, MYO19, N4BP2, NAA10, NAA15, NAA30, NAA50, NABP2, NAE1, NAF1, NARS2, NASP, NCAPD3, NCBP1, NCBP3, NCR3LG1, NDC1, NDRG2, NDUFA5, NDUFA9, NDUFAF2, NDUFAF4, NDUFAF5, NDUFAF6, NDUFB2, NDUFS5, NELFB, NETO2, NFATC2IP, NFKBIB, NFKBIE, NFS1, NGDN, NHP2, NIBAN1, NIBAN2, NIFK, NIP7, NLN, NME1, NME2, NOAZFP, NOB1, NOC4L, NOL10, NOL11, NOL6, NOLC1, NOMO1, NOP14, NOP16, NOP2, NOP56, NOP58, NOPCHAP1, NPM3, NR2C2AP, NR2F6, NRROS, NSUN2, NT5DC2, NT5DC3, NTMT1, NUBP2, NUCKS1, NUDC, NUDT1, NUDT15, NUDT21, NUDT6, NUDT9, NUFIP2, NUP210, NUP35, NUP88, NUP93, NUP98, NUTF2, NXT1, OBI1, ODC1, OGFOD1, ORC5, ORC6, OTUD6B, OTULIN, P2RY11, PAGR1, PAICS, PAIP1, PAK1IP1, PAK2, PAQR3, PAQR4, PARP2, PARS2, PAXBP1, PAXIP1, PAXX, PBK, PCED1B, PCGF6, PCLAF, PCNA, PCYT2, PDCD10, PDCD2, PDCD2L, PDCD5, PDCL3, PDE12, PDHA1, PDIA4, PDLIM5, PDRG1, PDSS1, PDZD8, PER3, PFAS, PFDN6, PFN1, PGAM4, PGAM5, PGM2, PGP, PHACTR2, PHB1, PHF14, PHF20, PHF20L1, PHF5A, PIAS2, PIGK, PIGU, PIGW, PIP4P2, PIR, PKIB, PKMYT1, PKP4, PLAU, PLD6, PLEKHB2, PLK1, PLSCR1, PMM2, PMS2, PNMT, PNO1, PNPO, POC1A, PODXL2, POLA1, POLA2, POLD1, POLE2, POLE3, POLE4, POLR1C, POLR1E, POLR1F, POLR2D, POLR2F, POLR2J, POLR3D, POLR3H, POLR3K, POMGNT2, PON2, POP4, POP5, POP7, PPA1, PPAN, PPAT, PPFIA1, PPIL1, PPP1R14B, PPP1R15B, PPP2CA, PPP2R1B, PPP2R5D, PPRC1, PRADC1, PRDM10, PRDX4, PREB, PRELID1, PRELID3A, PRG2, PRIM1, PRIM2, PRKDC, PRKX, PRMT1, PRMT5, PRMT7, PRPF19, PRPF38A, PRPF4, PRPS1, PRPS2, PRR3, PRTFDC1, PSAT1, PSMA2, PSMA3, PSMC5, PSMD1, PSMD14, PSME3, PSME3IP1, PSMG1, PSMG3, PSTK, PTBP1, PTCD2, PTGES2, PTMA, PTP4A1, PTP4A3, PTPN11, PTPN7, PTRH1, PTRH2, PTS, PUF60, PUM3, PUS1, PUS3, PUSL1, PWP1, PYCR1, PYGB, QDPR, QTRT2, R3HDM1, RAB11FIP2, RAB23, RAB31, RAB3IL1, RAB5C, RABEPK, RAD1, RAD23B, RAD54L, RAE1, RANBP1, RANBP3, RANGAP1, RAP1B, RAP1GDS1, RBBP5, RBBP8, RBM12, RBM14, RBM28, RBM3, RBPMS2, RCC1L, RCC2, RCL1, RCN2, RDH10, RDH11, RDH13, RECQL4, REXO2, REXO4, RFC2, RFC3, RFC4, RFWD3, RGCC, RHBDD3, RIF1, RIOK1, RIOK2, RIOX1, RMI1, RNASEH1, RNF138, RNF8, RNPS1, RPE, RPF1, RPF2, RPIA, RPL13, RPL26L1, RPL29, RPL34, RPL36, RPL36A, RPL39L, RPL6, RPL8, RPP40, RPS15, RPS19BP1, RPS21, RPS24, RPS7, RPUSD1, RPUSD2, RRAS2, RRM2, RRP12, RRP15, RRP1B, RRP36, RRP7A, RRP9, RRS1, RSRC1, RSU1, RTCB, RTN4IP1, RUMY4, RUVBL1, RUVBL2, RWDD1, RXYLT1, RYK, S100PBP, SAAL1, SAC3D1, SACK1D, SACS, SAE1, SAPCD2, SASS6, SCML2, SCO1, SDHAF3, SDR39U1, SEC22C, SEC23IP, SEH1L, SELENOI, SEPHS1, SERBP1, SETD4, SETD9, SETMAR, SFXN1, SFXN4, SGO1, SGTA, SH2B3, SH3GL3, SHLD2, SHMT1, SHQ1, SIGMAR1, SIVA1, SKA1, SKA3, SKIC8, SKP2, SLBP, SLC18B1, SLC19A1, SLC1A5, SLC20A2, SLC25A10, SLC25A12, SLC25A15, SLC25A17, SLC25A19, SLC25A22, SLC25A39, SLC27A5, SLC29A2, SLC2A4RG, SLC30A1, SLC31A1, SLC35B4, SLC35C1, SLC35F2, SLC38A1, SLC38A10, SLC38A5, SLC39A14, SLC39A3, SLC39A8, SLC52A2, SLC5A6, SLC71A2, SLC7A1, SLC7A6, SLF1, SLIRP, SLX9, SMC2, SMC4, SMC6, SMCO4, SMG5, SMG9, SMIM11, SMIM7, SMN1, SMS, SNAPC5, SNRNP25, SNRNP40, SNRPA, SNRPB, SNRPD1, SNRPE, SNRPF, SNRPG, SNU13, SNX5, SNX8, SOD2, SOX18, SPC24, SPC25, SPDL1, SPOUT1, SPR, SPRTN, SPTA1, SPTSSA, SRFBP1, SRI, SRM, SRPK1, SRPRB, SRSF1, SRSF10, SRSF2, SRSF7, SRXN1, SSBP4, SSNA1, SSRP1, ST6GAL1, ST6GALNAC4, ST7, STARD7, STC2, STIP1, STK26, STMN1, STRAP, SUB1, SUCLA2, SUCLG1, SUGP2, SUGT1, SUPT16H, SUPV3L1, SURF6, TACC3, TACO1, TAF15, TAF1A, TAF5L, TAGLN2, TATDN2, TBCCD1, TBL1XR1, TCERG1, TCHP, TCP1, TEAD4, TEDC2, TELO2, TET1, TEX261, TFB1M, TFDP1, THOC3, THOP1, THUMPD3, TIGD5, TIMCC, TIMELESS, TIMM10, TIMM21, TIMM23, TIMM44, TIMM8A, TIMM8B, TIPIN, TLNRD1, TMEM106C, TMEM109, TMEM11, TMEM138, TMEM165, TMEM168, TMEM177, TMEM184B, TMEM185B, TMEM192, TMEM237, TMEM33, TMEM38B, TMEM70, TMEM79, TMEM97, TMPO, TMTC3, TMX2, TNFRSF1B, TNFRSF8, TNPO1, TNPO2, TOB1, TOMM34, TOMM40, TOMM40L, TOMM5, TOR3A, TP53RK, TPD52L1, TPM4, TPRKB, TPX2, TRA2A, TRA2B, TRAF4, TRAP1, TRIAP1, TRIM27, TRIM65, TRIP13, TRMT1, TRMT10C, TRMT11, TRMT6, TRMT61A, TRNT1, TRUB2, TSC22D1, TSEN15, TSEN2, TSEN54, TSFM, TSLIG3A, TSPAN17, TTC27, TTC4, TTC5, TUBA1A, TUBA3D, TUBB, TUBG1, TUBGCP5, TUFM, TULP4, TUSC2, TYMS, TYW3, U2AF1, UBA52, UBALD1, UBAP2, UBE2G1, UBE2G2, UBE2J2, UBE2M, UBE2T, UBE3D, UBIAD1, UBL5, UBR7, UCHL3, UCK2, UCP2, UHRF1, UNG, UQCC2, UQCC4, UQCR10, UQCR11, UQCRFS1, UQCRQ, URB2, USB1, USE1, USP10, USP22, USP39, USP5, UTP11, UTP14A, UTP15, UTP18, UTP4, UXT, VARS1, VGF, VHL, VKORC1L1, VPS37B, WARS1, WASHC4, WDHD1, WDR12, WDR18, WDR33, WDR36, WDR4, WDR43, WDR46, WDR5, WDR7, WDR74, WDR77, XPO4, XPO5, XPO6, XRCC3, XRCC5, YARS1, YARS2, YBX1, YRDC, YWHAB, YWHAE, YWHAH, ZBTB2, ZBTB21, ZBTB45, ZC3H18, ZDHHC14, ZDHHC2, ZFP36L2, ZFPM1, ZMPSTE24, ZMYND19, ZNF142, ZNF239, ZNF296, ZNF3, ZNF30, ZNF35, ZNF385A, ZNF485, ZNF512B, ZNF593, ZNF598, ZNF664, ZNF668, ZNF706, ZNF787, ZNG1E, ZSCAN5A, ZW10, ZWILCH, ZWINT
Column: 40170_2019_206_MOESM9_ESM.xlsx-HIF2_down_VENN-1457_elements_included_exclusively_in_List_2
Caption: independent of HIF transcription factors (Fig. 1f, cluster 1). Thirty-nine of the HIF1-upregulated genes (442/113**9**)  Additional file 9: Supplemental Table 2. transcriptome data

Paper: PMC6935105 (part 2 of 3)
